Paper: PMC13786730
Source: Rummagene, which extracts columns of genes from supplementary tables. Genes are given as human symbols even where the study used another organism, and not in the table's order.

Column: 12916_2026_5180_MOESM2_ESM.xlsx-Table_S1-gene_name
Genes (235): ABCG2, ADAM10, ADGRG1, ADIPOQ, AIF1, ALCAM, ALDH1A1, AMIGO1, AMIGO2, ANPEP, ANXA1, AXL, BCAM, BOC, C9, CADM3, CADM4, CAV1, CCR2, CCR4, CCR6, CD14, CD151, CD163, CD19, CD1C, CD22, CD24, CD27, CD274, CD28, CD33, CD36, CD38, CD3E, CD4, CD40, CD44, CD5, CD63, CD68, CD80, CD81, CD86, CD8A, CD9, CDH1, CDH11, CDH12, CDH13, CDH17, CDH2, CDH3, CDH4, CDH5, CDH6, CDHR5, CEACAM1, CEACAM3, CEACAM4, CEACAM5, CEACAM6, CEACAM7, CEACAM8, CLDN1, CLDN10, CLDN11, CLDN12, CLDN17, CLDN19, CLDN3, CLDN4, CLDN6, CLDN8, CLEC4C, CLEC5A, CLEC9A, CLMP, CLSTN1, CPM, CR1, CR2, CSF3R, CSPG4, CTLA4, CUBN, CXADR, CXCL16, CXCL8, CXCR2, CXCR4, DPP4, DSC1, DSC2, DSC3, DSCAM, DSCAML1, DSG2, DSG3, DSG4, EFNB2, EGFR, ENG, EPCAM, EPHA2, ESAM, F11R, FAS, FCGR1A, FN1, FOLH1, GPA33, GPC1, GSN, HAVCR1, HAVCR2, HEPACAM, HLA-DRA, ICAM1, ICAM2, ICAM3, ICAM4, ICOS, IGF2, IL1RAPL1, IL2RA, IL2RB, IL3RA, IL6, IL7R, ILK, ITGA1, ITGA11, ITGA2, ITGA2B, ITGA4, ITGA5, ITGA6, ITGA8, ITGA9, ITGAL, ITGAM, ITGAV, ITGAX, ITGB2, ITGB3, ITGB4, ITGB5, ITGB6, ITGB7, ITGB8, JAM2, JAML, KIT, KLRD1, L1CAM, LAG3, LAMP1, LAMP2, LGALS9, LGR5, LRP2, LYN, MADCAM1, MCAM, MICA, MICB, MMP9, MPO, MRC1, MUC1, MUC16, MUC19, MUC4, NCAM1, NCR1, NECTIN1, NECTIN2, NECTIN3, NECTIN4, NES, NFASC, NGFR, NLGN1, NPHS1, NT5E, NTRK3, PCDH1, PCDH17, PCDH19, PCDH8, PCDHA1, PCDHGC3, PDCD1, PDPN, PECAM1, PLAU, PLAUR, PLXNB1, PROM1, PTPRC, RETN, SDC1, SIGLEC1, SIGLEC10, SIGLEC11, SIGLEC14, SIGLEC5, SIGLEC6, SIGLEC7, SIGLEC9, SIRPA, SLC12A1, SLC12A3, SLC34A1, SLC5A12, SLC5A2, TACSTD2, TENM1, TENM2, TENM4, THBD, THY1, TICAM2, TIMP2, TMEM119, TMEM204, TNFRSF9, TPBG, ULBP1, ULBP2, ULBP3, VCAM1, VEGFA, XCR1

Column: 12916_2026_5180_MOESM2_ESM.xlsx-Table_S2-Targeted_EV_Surface_Marker
Genes (20): ADAM10, CADM4, CCR2, CD36, CD63, CD81, CD9, CLDN5, CLMP, ESAM, HLA-DRA, ICAM1, IL1RAPL1, ITGAV, ITGB2, L1CAM, MADCAM1, MMP9, TENM2, TIMP2

Column: 12916_2026_5180_MOESM2_ESM.xlsx-Table_S3-ID
Genes (67): AIF1, BOC, CADM4, CD24, CD33, CD36, CD38, CD4, CD40, CD44, CD81, CD8A, CDCP1, CDH1, CDH13, CDH15, CDH4, CDHR5, CEACAM6, CLDN4, CR2, CUBN, CXADR, DPP4, DSC1, DSC2, DSG3, EFNB2, ERBB2, ESAM, FCGR1A, FN1, HLA-DRA, ICAM1, ICAM3, IL6, ITGA1, ITGA4, ITGA5, ITGA8, ITGAL, ITGAM, ITGAV, ITGB2, ITGB4, ITGB8, LAG3, LGALS9, LYN, MUC1, NECTIN3, NECTIN4, PCDH17, PCDHA1, SDC1, SIGLEC6, SIGLEC7, SIGLEC9, SIRPA, TENM1, TENM2, TENM4, TICAM2, TIMP2, TNFRSF9, TPBG, ULBP2

Column: 12916_2026_5180_MOESM2_ESM.xlsx-Table_S4-ID
Genes (44): ADAM10, APOE, CD14, CD163, CD33, CD36, CDH5, CDHR5, CLDN4, CLEC1B, CLEC4C, CLMP, CR2, CTLA4, DPP4, DSC1, DSC2, EFNB2, ERBB2, ESAM, GSN, HAVCR2, HLA-DRA, IL6, ITGA3, ITGA4, ITGA8, ITGAL, ITGB4, JAM2, LGALS9, LGR5, MMP9, PCDH17, RETN, SELL, SIGLEC11, SIGLEC8, SLC12A1, TENM2, TENM4, TICAM2, TMEM204, XCR1

Column: 12916_2026_5180_MOESM2_ESM.xlsx-Table_S5-ID
Genes (33): ADAM10, APOE, CD163, CD36, CD8A, CR2, CTLA4, DPP4, DSC1, DSC2, EMCN, ESAM, HAVCR2, HLA-DRA, ICAM1, IL1RAPL1, IL6, ILK, ITGA3, ITGA4, ITGA6, ITGA8, ITGAL, ITGB4, JAM2, LGR5, MMP9, PCDH17, SIGLEC8, SLC12A1, TENM2, TENM4, XCR1

Column: 12916_2026_5180_MOESM2_ESM.xlsx-Table_S6-ID
Genes (20): ALCAM, CD36, CDHR5, CLDN4, CLEC1B, CTLA4, DPP4, DSC1, ERBB2, ESAM, IL6, ITGA8, ITGB4, MMP9, NPHS1, SIGLEC11, SIGLEC8, TENM2, TENM4, TIMP2

Column: 12916_2026_5180_MOESM2_ESM.xlsx-Table_S7-ID
Genes (34): AIF1, BOC, CADM4, CCR6, CD33, CD36, CDH13, CDHR5, CEACAM7, CLDN4, CUBN, DPP4, DSC1, DSC2, EFNB2, ESAM, FN1, HLA-DRA, ICAM1, ICAM3, ITGA1, ITGA4, ITGA8, ITGAL, ITGAV, ITGB2, ITGB4, L1CAM, LAG3, MUC1, PCDHA1, SIGLEC7, TENM2, TIMP2

Column: 12916_2026_5180_MOESM2_ESM.xlsx-Table_S8-ID
Genes (41): ADAM10, APOE, C9, CCR2, CD14, CD163, CD33, CD36, CD3E, CD68, CDH11, CEACAM1, CLDN12, CLDN4, CLEC4C, CTLA4, CXCR2, DPP4, DSC1, ESAM, F11R, FOLH1, HLA-DRA, ICOS, IGF2, IL1RAPL1, ITGB2, KLRD1, L1CAM, LGR5, MCAM, NECTIN4, NFASC, NGFR, SIGLEC11, SIGLEC7, SIGLEC8, SLC5A2, TENM2, TPBG, ULBP1
